Paper: PMC10651788
Gene lists read by software from the paper's tables and supplementary files (Rummagene). Names were converted to human gene symbols, whatever the organism studied; row order is not kept.

Column: BLOOD_BLD-2022-017079-mmc3.xlsx-Sheet1-Differentially_expressed_and_co-bound_genes_by_both_FOXO3_βCatenin
Caption: Supplemental File 3
Genes (134): ACY3 ADK AHNAK AKR1E2 ALDH16A1 ALG11 APLP2 ARHGAP30 ARRB1 ASCL4 AZIN1 B3GAT3 BICD1 C2CD5 CAPRIN1 CARS2 CCNI CDK4 CHI3L2 CKAP2 CNIH2 COPB1 CTSW DCPS DEPDC1 DHRS4 DLAT DNA2 DR1 DYNC2H1 ECE1 ELK3 ERP29 ESRRA EXPH5 F11R FERMT3 FTH1 GATA3 GCSAML GLMN GLS GPATCH4 GSTP1 HDGF HPS1 IFFO2 IQGAP3 ITGA5 KCTD3 KHDC4 KHDRBS1 KIAA0040 KIRREL1 KMT2A LAMB3 LAMTOR1 MAN1C1 MARK2 MON2 MRPL51 MTCH1 MTMR6 MTPAP MUL1 MYL6 MYL6B NDFIP2 NDUFS8 NEK2 NOTCH2 NT5C2 PAN3 PHF21A PHRF1 PLA2G1B PMVK POGK POLD2 POU2AF1 PPP1R14B PPP1R3E PPP6R3 PRDX5 PRKAB2 PRKACB PRTFDC1 PTPRE QSOX1 RAB1B RAB4A RAB5B RASSF3 RASSF7 REC8 RHOC RLF RNASEH2A SART1 SCYL2 SERTAD4 SIAH3 SLC25A45 SLC2A13 SRGN SRP9 SSH1 SSR1 STK38L STMN3 STRAP SUCO TAGLN TAGLN2 TARS1 TCF7L2 TM7SF2 TM7SF3 TM9SF2 TM9SF3 TOMM20 TRIM66 TRUB1 TSSC4 UBE4A UCP2 UQCC3 VPS51 WASHC3 ZBTB39 ZC3H10 ZMYND11 ZNF644 ZYG11B
